Paper: PMC11353401
Source: Rummagene, which extracts columns of genes from supplementary tables. Genes are given as human symbols even where the study used another organism, and not in the table's order.

Column: fmicb-15-1419424.nxml-Table_2-Gene
Genes (9): NR0B2, FAS, SLC10A2, LPL, NR1H4, CYP8B1, CYP27A1, CYP7A1, FGF19
